Source: Rummagene, which extracts columns of genes from supplementary tables. Genes are given as human symbols even where the study used another organism, and not in the table's order.

Genes (14): EXO1 BLM LMNB1 RAD51 RAD21 BRCA1 CHEK2 CHEK1 RAD51AP1 BRCA2 RAD54L ATM XRCC2 ATR
Column: 12935_2022_2467_MOESM2_ESM.docx-0-Genes
Caption: Carlsbad, CA, USA and 1 μg total RNA was reversed to complementary DNA in **2**  Additional file 2: Table S1. Primer sequences used in qRT-PCR. Table S2. shRNA sequence for gene knockdown

Paper: PMC8896121
